Gene lists read by software from the paper's tables and supplementary files (Rummagene). Names were converted to human gene symbols, whatever the organism studied; row order is not kept.

Genes (5): AGER, DSP, FAM13A, HHIP, TGFB2
Column: 12890_2025_Article_4098.nxml-Table_1-Gene; 12890_2025_4098_MOESM1_ESM.docx-3-Gene; 12890_2025_4098_MOESM1_ESM.docx-4-Gene

Paper: PMC12870439
